Paper: PMC11962588
Gene lists read by software from the paper's tables and supplementary files (Rummagene). Names were converted to human gene symbols, whatever the organism studied; row order is not kept.

Column: ol-29-05-14993.nxml-Table_I-Gene
Genes (5): ABCB4 ATR FAT3 MET TP53
